Paper: PMC11956947 (part 5 of 5)
Source: Rummagene, which extracts columns of genes from supplementary tables. Genes are given as human symbols even where the study used another organism, and not in the table's order.

Column: media-4.xlsx-D_Full_melanoma_cell_states-Patient_Specific_B
Genes (1005): CYSTM1 DHRS4L2 BOLA3 FH FARP2 PHC3 GTF2B C1D RRP36 TRIM52 MT-ND2 MITF H2AJ NDUFA12 KAT2B PSMD6 ELP5 LGALS3 ACOT13 LSM5 ELMOD2 PCDHGA10 ZFYVE16 NAA10 SMIM10 TAF10 L3HYPDH DPYD LYPLAL1 SEM1 RIMOC1 MELTF POC1B SUCLG1 MCTS1 MRPS18C SNRPN MRPL17 SKP1 C14orf119 OPHN1 SLC25A27 CPEB4 CARD16 NAA50 SQSTM1 GASK1B EMC6 TMEM147 GNG12 SLC45A2 PPP1R7 JAZF1 MRPL51 RGS14 EVA1A PARN CLIC1 ATP1B3 NDUFA2 WWP1 GPRC5A PSMA2 AKAP12 BCL2A1 CERT1 GYG2 TLR1 ATP5PB ATP1B1 CDC50A SNX2 PERP SLC16A7 ABHD14A MPDZ CCDC90B CHCHD2 EIF1B SEC61G NGLY1 TAF9 EYA1 ARL6IP5 MRPS10 NIPSNAP2 COMMD3 CEP63 LHFPL2 SERPINB1 RPL24 LITAF CLTB COA1 NBDY DERL2 PLCL1 TRAPPC2B TPMT RAI14 ATOH8 HMGN3 MT-CO2 COLGALT2 MRPL34 TRAPPC2L USP51 NAXE PAK1IP1 PEX39 RPL22L1 TPM1 C6orf120 CROT NIBAN1 CEP15 ATG3 GPRC5B RNASEH2B PDHB GUCY1A2 VAV3 BUD31 UCHL3 ISCU LACTB2 NTNG1 PSORS1C1 RPL27A TMEM14B TRMT112 NSMCE3 NARF GNPTAB MRPL36 CARMIL1 ZCCHC9 NUDT16 CUL2 WDR41 BEX2 ZNF106 MSRA ARG2 CEBPD THAP5 HEPH SLIRP HOXB7 SRPRB RBM22 RABGGTB EIF2S1 ATP6AP2 COPS8 SLC11A2 CD82 ERH UBFD1 PDCD10 CBR3 SF3B6 GLRX5 CSNK1A1 GTPBP8 FDX1 GON7 SH3BGRL NDUFS6 SRSF5 NDUFA11 CDYL BPHL PSME2 SRP54 COMMD2 ROPN1B NDUFB5 FHIT PAIP1 SPCS2 BPGM OARD1 RNF13 CNBP CHCHD6 SCML4 VEPH1 TES MCEE SRPRA COPB2 PTCHD4 HOXA4 EIF3M ARPC1A RRP15 ZNF277 PSMB6 MAP3K13 NES EPHX1 SMIM26 ABCB5 MRPL3 VTI1B ERBIN CKLF KCTD20 KCNN2 FIS1 TBCA SMIM10L1 PPP4R2 PLAAT3 CADPS COX7B EIF2A AK6 TRIM23 VKORC1 PCLO RPS4X ARSG NPC2 ATP6V1B2 NUDT1 NDUFS4 LGMN CD58 NUPR1 DUT THOC7 ORMDL2 BEX3 BBS5 DAB2 DERA POGLUT1 BCKDHB PTS MTLN VPS53 ZNRD2 REV3L BTF3 MRPL52 SAR1B TCP1 MPC2 SLC26A2 SMIM30 DLD ARHGAP5 NPL DNAJC21 SMIM13 STARD3NL NDUFA9 GALNT10 CA8 KRT10 IGSF11 NFU1 OSTM1 GTF2A1 NUDT5 IFT43 SERPINF1 POMP EIF5 GFM1 DNAL1 STK32A SUCO PALLD SNRPE TSLIG3A ALG5 THUMPD1 DHRS7 FNBP1L NRP2 CCDC107 NDUFB8 PCMT1 CHPT1 NOP10 EIF1AX COXFA4L3 MREG CWC15 NNMT IL6ST HPF1 RPS25 GATM LIMCH1 CRBN CCN1 ABHD6 NDUFAF3 PLCH1 TMEM9B POLR2K TMEM223 CRYAB DUSP23 STT3B SRI RASSF8 ATP6V1A AP2M1 STAM TUSC1 CDV3 YBX3 NSD1 CISD3 PPP1R10 KGD4 EIF2B2 DTX3L RPS27L NDUFC1 TSPYL1 NT5DC3 UQCC2 AP1S2 HEBP2 CBR1 IFI27L1 IFI16 FAM114A2 STX7 MPC1 CHMP5 EXOSC7 NEDD8 TMED10 FAM167B RNF7 COA8 SEL1L HEBP1 FMC1 CXorf38 PSMB1 FHL2 SNX6 TMEM161B COX20 MRPL32 DIPK1A S100A6 DMKN UQCRB TIMMDC1 PARL CILK1 LAGE3 NHP2 COX4I1 FGF13 FLOT1 NDUFAF4 SRP9 HPS3 TLR6 SBDS RPL26 CD63 BLVRA RBM3 SCFD1 TPK1 RNF114 MTAP CAV2 ATP6V0E1 NDUFB2 PON2 ECHDC1 ATOX1 CMC1 TIMM8B VBP1 AGPS BTF3L4 FABP5 ACYP1 NDUFA6 HHATL PAK1 CHCHD3 UNC5CL MLANA TMBIM4 MIX23 POLR2H TAX1BP1 DCBLD2 METTL5 UQCRFS1 PLEKHH1 ARL15 GSTP1 FBXW11 ALDH9A1 SREK1IP1 BRIX1 ATP6V1C1 SLAMF1 POU3F2 NFKBIZ TKT PHB1 MT-ATP6 ARMC10 CCN2 LGALS1 TOMM7 ETFRF1 TMEM126A PRELID1 RWDD1 MALSU1 NDUFB4 ARF3 HSPA4L GPR37 NUDT2 RAP1A PHLDA3 RAP2B TAF8 CHURC1 UBE2H SSX2IP DYNC1H1 SERINC1 ELOB DNAJC1 ENPP1 MOSMO SFT2D1 RPA3 PRKD3 ITGA6 MANF GPR137B AK3 SMPDL3A ITPKB LSM3 NDUFB1 SRRD TSEN15 CES1 L3MBTL3 ITGA3 REEP5 SELENOM SNX10 ACSL3 HEXB DCPH1 HAX1 RARS1 SLC61A1 CTDSPL S100A7 RAB13 PFKFB3 FAHD2B NARS2 EEF1E1 TIPRL POLR2J GLRX2 DPH3 ATP6V1F MRPL40 TMBIM6 EIF3K GABARAPL2 MME EMC7 MOCS2 KIF5B ASAH1 PAWR WIPI1 MYNN HLTF ORC5 BCAP29 MAP9 NT5C3A FKBP9 ATP6V1D CHM RTRAF GYG1 ATP5MF IFT22 PPA2 FUT8 DCTN6 REXO2 XRCC5 EPAS1 CREM C11orf71 IQGAP2 UQCR10 CINP ATP5MG BRI3 SDHAF3 EIF2S2 SERBP1 SLC16A4 SYNCRIP MSN MMADHC ASRGL1 ZNF322 COPS9 AIG1 RNF181 CNIH4 FAM229B PSMA5 MCOLN3 PTPN12 NME1 SEC11C BLVRB KLHL9 CCDC71L PIGP TBC1D4 TWIST1 GPHN COBLL1 NDUFS3 TGFBRAP1 CCND1 LRATD2 DCTN3 HSD17B14 C5orf22 TIMM10 SPATA6 TMX1 TRPM1 TMEM59 FAM174A MDH1 EOGT SNX3 GDF15 SCAMP1 SELENOT ATP5MC1 PIK3CB TXNDC9 TRAPPC4 MCUR1 TM9SF2 SSBP1 SEPHS2 ECI2 SSR3 TTC7B TMEM126B RPS14 PAPOLA ID4 CPNE5 OAZ3 PLIN2 MTPN LEPROT MRPS33 ATP5PD SPCS1 CAST AZI2 TULP4 ESD THUMPD3 COPS4 PRDM7 ANXA5 PGRMC2 COX6A1 SERF2 PSCA SRA1 METRN SERP1 TPT1 RGS12 CTBS RPL35A QPCT VPS29 NDUFB3 BCL2L1 CALM1 UFL1 CDKN2A S100A1 NDUFA1 GPX8 COPG1 NDUFB10 CFL2 DOCK10 GXYLT2 FAXC NNT IGF2R POLR3G S100A16 PPP2R5C ELOC GPRC5C DAD1 GTF2H5 RNF168 CCNG1 ABHD10 MRPL44 TOB1 DBI ARHGAP18 TMEM167A RAB6B GOLGA5 HNRNPH2 CHL1 ENTHD1 BLOC1S5 ALDH1L2 DUSP6 RAB32 CD200 SAP18 ZDHHC2 TAF7 MRPL54 MFSD1 NDUFC2 TRIM9 PDZD11 TXNDC17 BCAS2 MRPL47 COX7C TMA7 RPL36AL EPB41L2 TRIP6 NT5DC1 ZNF697 PFDN5 H2AZ2 NDUFAB1 LAMTOR5 ITGA7 IL13RA2 NOPCHAP1 CCNC LIG1 SATB1 CHMP2A IFT57 MARCKS SNAPC3 AKAP19 PEG10 CGNL1 NDUFB11 TMF1 RPF2 RPS23 BTG3 VAMP2 COX7A2 SLC25A5 MRPL13 FAM177A1 TMEM242 PTTG1IP TRIM51 SMS TTC1 RXYLT1 PSMA3 SYNJ2BP CFI EMC3 SULT1C2 MET ARV1 TFDP1 TMEM256 EEA1 IL33 HDDC2 AASDHPPT PGK1 AZGP1 FUNDC1 CCT6A COPS5 PPP1R3B UNC50 MRPL21 ARL1 LSM8 ARPC1B POLR2L DECR1 RMP64 C11orf58 TCEAL4 LRRFIP2 SLITRK5 CSF2RA MAGEH1 SLFN5 HMGN5 PSMC2 HES6 RAD1 ZNF226 MTHFS S100A13 ST3GAL6 HINT2 ALDH1A1 MRPL33 FGGY LYST ZNF654 NUDT9 RDH5 H1-4 LYSET SLC38A1 AP2S1 UBLCP1 LONRF2 GNS MCAM EXOC5 NSMCE1 GHR NCK1 NDN VPS41 IFT25 RNF145 DYNLL1 SNX8 GPN3 TPST1 SKAP2 NDUFA5 BFAR ETFB NUCB2 PFN2 NDUFAF2 ERGIC2 CALM3 MBD4 MRPS9 DDX24 FAM162A BUD23 DNAJC19 PPT2 PHACTR2 MDFIC UBE2A PDE1A MGST3 COPS2 SPRY2 SCOC APH1B SLC24A5 RASSF2 PELO SUB1 TRNT1 ARPC3 NUDCD2 ATP5F1E FKBP2 C1GALT1 UGT2B7 IMMP2L FKBP5 PIR PIGK ROPN1 ARLN PBDC1 PET117 H4C5 CCS CD55 TDRD3 HIF1A COX17 LACTB NDUFB6 CHMP2B MRPL22 FCGR2A ATP5F1C PEX2 HNMT KRR1 SF3B5 COX5B CGGBP1 DDX39B SYNE2 CLINT1 KIF6 AHNAK2 DHX29 MAD2L1BP NACA C21orf91 SGCE TUSC2 ALDH6A1 PLK2 CTSK NHSL1 HSPB2 OSBPL10 TYW3 SEC62 GTF3C6 EIF3L LDHB S100B FYB1 TMEM14A CYB5R2 CD59 MAGOH SNCA RAB7A SNAP23 SLC38A6 PLEKHA5 RPS10 ANAPC10 PIP4P2 CD2AP COX7A2L PIN4 CCL28 MYG1 TM4SF18 PLSCR1 SYTL2 CXADR SDHD MORN2 IFI27L2 ATP5MC3 OST4 IFITM2 HSD17B8 LYRM2 COXFA4 SELENOK COA3 PLGRKT ATP5PF SNX7 NIN COX8A PDE10A HUS1 BECN1 TOMM20 TBC1D7 B4GALT1 NOL7 DDT C19orf53 RANBP6 SSB ISCA2 ETV5 LXN ABCB7 TSPAN10 SULT1A1 VANGL1 ATP5MJ TPRKB BHLHE41 OSTC PIGH TIGAR NDUFA3 UBALD2 ST7 G3BP2 NAA38 S100A11 CYP39A1 SMIM15 EVA1C NEK7 HIKESHI COMMD1 YIPF6 ASNS RAB27A PGM1 MAGOHB DCPS ZBTB38 CD47 TSPYL2 PMP2 PRR7 ZCRB1 COA6 RYK CTHRC1 TRIP11 GMPS PMPCB HRK AMOT UTRN HAGH UBC NPM1 CENPK APP DNAJC13 MED7 HIBCH CSNK2B IFITM3 FABP7 EMP2 MRPL57 PFDN6 MRPS22 FMN1 UBA5 PHYH CLIC2 MT-CYB CDH1 LYSMD3 EID1 PROS1 LONRF1 IGBP1 SWAP70 NRROS CCDC126 TLK1 DOCK7 ASB4 PPIC H2AC20 DMAC1 HEXIM1 COX6C ADGRG6 SCN1B MNAT1 RAB17 BET1 BAIAP2L1 RPL26L1 PEBP1 CSTB ZFP57 RNASEH2C DTD1 ACTR10 DPY30 ATP5PO F2R MRPL18

Column: media-4.xlsx-D_Full_melanoma_cell_states-Stress_hypoxia_response
Genes (152): ANKRD37 PLCG2 N4BP2L2 TF FAM162A P4HA2 SLC7A5 PHPT1 RPS28 TUT4 LGI4 LEPROTL1 TMSB10 ALDOA TCEA1 PRAME ENO1 TPI1 CDH19 BIRC7 FLNB TRIM2 ATF4 C8orf33 PLXNB2 PRP4K STXBP1 RPL36 NR2F1 BNIP3L ZFP36L1 RNF19A P4HB C1S EFR3B NRN1 ATP5ME NDRG1 SEZ6L2 AKAP12 PDK1 FXYD1 IGFBP5 TNRC6B WSB1 FKBP9 AP2B1 ZDBF2 DYNC1I2 DDIT4 CHD1L GSTM3 AEBP1 SLC2A1 ERO1A ANGPTL4 ALDOC SLC5A3 ADM IGFBP2 DNAJB4 SQSTM1 INTU MIF DDX41 ZMYND8 MDK TNFRSF14 NBL1 KDM3A SARAF PLIN2 SOX4 CCDC80 RNASE1 AKAP9 TIMP3 IRF2BP2 PEG10 NQO1 PKM EGLN1 PLOD1 RPL22 NXPH4 FBXO7 SPRY1 EIF1 VEGFA SERPINB1 ENO2 DDIT3 H2AC6 BNIP3 TENT5A SLC16A3 FXR1 SERPINB6 GAPDH FSTL1 SLC6A8 ARRDC3 DDX18 PGK1 RPS29 SPP1 P4HA1 ABCA1 PLOD2 UPP1 CITED1 TSLIG2 AK4 SLC2A3 A2M H4C3 SHMT2 ARLN TRIB2 NOL3 ST13 NFE2L2 HK2 BHLHE41 BRD2 COXFA4L2 ZNF292 KLHL24 COX20 SCD HILPDA SEC61G ASPH SRRM1 S100A6 LDHA RLF HSP90B1 HES1 PFKFB4 ZRANB2 FCGR2A GPI SLC16A1 FN1 BHLHE40 RNF24 CFDP1 FXYD3 TRA2A WDR45B AMD1

Column: media-4.xlsx-D_Full_melanoma_cell_states-Stress_p53_response
Genes (56): SRSF10 MAML2 RNMT ARGLU1 JUN SON LYST TCF25 FUS NKTR PNN ZNF704 MYO5A CALD1 IVNS1ABP IFI44L CCNL2 HSPA1A ATP6V0A1 HMCN1 IGF2BP2 KANSL1 VMP1 SPG7 ANKRD28 RBM25 MICAL3 SFPQ RGS12 LUC7L3 TRPM1 WSB1 SF1 SMG1 PLEKHA5 MCOLN3 N4BP2L2 PPP1R15A PNISR ATM ERICH1 TAF1D SLC25A37 RBM39 RSRP1 ARID1B CCNL1 GON4L HNRNPU MDM4 NHLRC3 FMN1 INTS6 PAX3 CHD9 HPS4

Column: media-6.xlsx-A_ROC_analysis-gene
Genes (955): ATOX1 SUB1 ARHGAP11A KIF2C MOSMO LRP1 TRMT112 EIF3E NDUFB2 HDGF COX6A1 HLA-DPA1 ETHE1 CCDC9B HNRNPH1 DAG1 TANC2 IFITM3 PNISR NASP TMBIM6 BRK1 GBP1 MYH9 FREM2 JUNB HINT1 PSME2 DDR1 CREB3L2 H4C3 RPS15 RPS2 UBL3 RXRA TAP1 CD24 CALM2 MT-ATP6 PRPF38B CYCS RPL13A CRISPLD2 ELOB ERBB3 LDLR MLLT11 GULP1 DDIT3 NREP ZFAND5 NGFR CENPE PTPN12 IRF1 GNAI2 CCT8 MAGEA4 FBN1 DLGAP5 ASPM HNRNPM CD63 PYGB APOL6 RPLP1 CENPX PPP1CC SRSF2 PLAUR EIF4B HNRNPA1 ID3 NAMPT GPNMB RAMP1 CSPG4 LPGAT1 NARS1 NCSTN SAMD9L PPIF ITGB1 PTPRZ1 PHACTR1 POMP NPM1 CCT5 CKB SELENOW CHMP2A SESN2 SNRPB2 RNF181 PRSS23 DACT1 RACGAP1 SDC2 FERMT1 ZMYM2 CKAP2 FAM168A GRIK2 DCT COX8A PGAM1 SGO1 HLA-DRB5 ZKSCAN1 TBCA CAPG CHPF NFIX UBE2C MDK H1-4 NME4 CUX1 COX6C POLK RPS28 C1QBP CALCOCO2 GLIS3 CCDC102B KIF20B SUMO2 TGFBI KLF9 MT-ND3 BST2 ATP6V1G1 WWTR1 CCNI ITM2B GUK1 DTX3L S100A13 FRG1 FLNB ACTB NCAPG ZEB2 CD74 CARHSP1 TCF4 SRSF7 PRDX1 VGF UBC TAGLN3 RACK1 NUPR1 OLFML2A NDUFA13 FKBP10 CDKN3 BCL2A1 NUCKS1 SEZ6L2 HSP90B1 UBALD2 RPS19 S100A1 GRN BZW1 RPL39 MT-ND1 CFAP97 CCNL1 SLC25A3 ELK3 DNAJA1 H2AC12 CDK6 MAP1LC3A IDS CTNNB1 CXXC5 SPARC TARS1 LY6K STMP1 HTRA1 RPL15 PRRC2C TAPBP PDCD5 LAMP2 OSBPL9 ADIPOR1 ANKRD11 MFSD12 RPS10 RPL18A CTSL TAF1D PARP14 PRKDC B3GAT3 DCAF13 CLIP4 PJA2 DDX21 NINJ1 GPATCH4 PPP1R14B LAGE3 SMS LUM IFI6 PIF1 TUBA1B SGO2 ATP6AP1 G2E3 UACA USP1 ARPC1B NFKB1 TPX2 LRRFIP1 ARL6IP1 ADAM12 HEG1 HELLS SORBS2 GPX4 TFPI2 H3-3A CKAP4 SLC38A2 LMO4 CTHRC1 PDLIM7 MARVELD1 DAB2 FAM120A WDR26 DDX3X SLCO4A1 ATP6V0E1 PSMD14 DST ASAP1 CCT3 KRT7 WARS1 CD151 RPL11 FABP5 COL5A1 NRP1 MT-CO3 KIF5B DDX17 ZBTB20 SNRPG NEDD4L FRMD6 ATRX EHBP1 QKI PHPT1 RHOB ZFP36L1 RPS16 LARS1 HLA-E SPANXB1 MAZ FOSL1 CALU IL24 KIF23 PRDX3 MMP2 LOXL2 BUB3 TAX1BP1 TRIB3 TGOLN2 EEF1A2 UTP14A RNF11 LDHB GXYLT2 HSPE1 NICOL1 JPT1 THBS1 DKK3 ATP5MK RPS26 RPL32 SRP14 PFDN2 DEPDC1 N4BP2L2 GALNT2 S100A16 RHOQ HIF1A MT-ND4 RRAS HSPH1 PDE1C RPL27A TES TOP1 CBX5 EPHA3 CENPF YPEL5 ACTR2 LYST EIF4A1 GOPC NUF2 VAMP5 DUT COX19 PLOD2 SCP2 NMT1 HLA-C SERPINB8 PBX1 CAV1 SERINC1 DBF4 CTSS HMGB1 SNRPD1 MT-ND6 MMP15 DCBLD1 KPNB1 ANXA5 LY6E ANKRD44 TSPAN3 XAF1 AURKA ACSL1 GOLM2 CTSA MCAM SOX4 IKZF2 ITGAV VMP1 NUCLEOLIN RFLNB TROAP MFGE8 UQCRQ FLNA CNP BIRC5 SSRP1 PFN1 H1-3 ATF3 SFPQ GLS CALD1 PSME1 TNS3 PDIA3 RPL34 DDX5 NCAPD2 RAN RPL13 SMC4 SERF2 KIF18A RPS8 SERBP1 CCDC174 RPL12 DDIT4 ANXA2 HNRNPF COMMD6 SH3BGRL3 RPL3 C1orf198 NSA2 SLC25A5 SLC7A5 SOX10 PMAIP1 PSMB8 CDCA8 DBNDD1 CRTAP DUSP6 HJURP NENF S100A11 UBE2S NUSAP1 MT-ND5 HMGCR VIM RBM8A TMEM219 NOP56 UBE2H FTL COX17 TMEM258 ATP5ME CHCHD2 MAF MXD4 ZNF580 LENG8 DNAJC4 RANBP1 HEBP2 IL13RA2 MCL1 UPP1 PRR11 ITGA2 MYLK CFL1 BTG1 ANK3 UGCG TPT1 MRAS RPS20 TAX1BP3 CSNK1A1 PGK1 HLA-DRB1 H1-0 RPL38 RHOC CST3 AKAP9 PSMC4 SAT1 CCNB1 C1orf122 H2AC20 CCN1 NR4A1 PSMD11 SEC61G TRAPPC1 PSMA4 TENM2 NME3 HLA-A H2AX PIK3R1 FKBP1A SNRPE HMGN2 NACA DLGAP4 PPP1R15A ANXA1 PRUNE2 RPL7A SLFN5 ASNS H2AC6 HLA-B MKI67 RUNX2 MYL12B CRIM1 B4GALT1 YWHAZ MEF2C SEMA3B EEF1A1 LAP3 DPP7 FOXD3 IER2 KRT81 CCN2 CTSD UBA52 H2AZ1 CERT1 ERBIN RPS9 TIMP1 ERCC1 TRAM2 SNAPC1 ATP6AP2 METRN TENM3 ARL6IP5 AIM2 FAU HNRNPDL RBCK1 S100A2 STRAP NIFK CEP55 EIF3I NID1 ZNF503 CADM1 SHC1 NDUFB8 ANLN CITED2 TACC3 NDUFA11 DEPDC7 MOXD1 HLA-DQA2 SH3BP4 SPDL1 MT2A IGF1R UTP11 TAGLN2 CKS2 PMEPA1 TPM4 LOXL3 UBE2L6 SIPA1L2 PTGFRN RPS23 RPL26 CCNB2 ENAH EPHA5 TUBB4B RNF7 RPL28 H1-1 TCEA1 KIF4A LDHA CEMIP2 HCFC1R1 NHP2 MRPL33 DCBLD2 TTC3 TRIM58 ICAM1 CAMTA2 PLP1 CTXN1 ANP32E RPL24 ID1 CIT CD55 BTF3 PKM TPM3 HLA-DRA CALM1 RPL37 NUDT4 PTMA MAP1B TUFT1 SEMA3C IFI35 SFRP1 EMP3 MT-ND4L GYPC IFI27L2 SERINC3 EXOSC8 AVPI1 BUB1 RALGPS2 COPZ2 CDH2 APOBEC3G PPIA CAPS TRIO ARL4C C3 COXFA4 RPL39L MTDH SSR4 MYL6 RPS27 KMT5A KIF11 AAK1 MRFAP1 RPL18 LGR4 ISG20 GNS PTP4A2 RRM2 JAG1 YWHAH TPR ACTG1 TMEM230 KANK2 NQO1 PPP1R12A RUNX1 ATG101 CEBPB ATP1B1 COL8A1 RARS1 EIF4EBP1 FSTL1 RPLP0 ATP6V1A NDUFAB1 KLF5 ZMAT3 SNRPF ETS1 EIF5A AP2S1 DRAP1 TFAP2A MMP24OS VEGFA RBMX TFPT RPS18 RPL37A HSP90AA1 SLC35E1 TWF1 YWHAE CDC20 CD59 STUB1 GABARAPL2 SYTL2 CKS1B PABPC1 SLC26A2 C1orf56 RPS5 SCUBE3 GTSE1 HSPD1 EIF4A2 SNRPD2 CDK1 DGUOK CAVIN1 H3-3B CD44 MYL9 YWHAG RPS7 UBL5 VGLL4 HMMR APP KPNA2 STX16 OPTN PTTG1 PFKFB4 HNRNPAB TMSB4X ATP5F1E MARCKS GADD45A PTGES3 HSPA8 LIMA1 SEPTIN7 GNG4 TMEM59 HDAC9 SELENOM SET PAM GPR137B ARL2BP RPL36A CNN3 STK17A TMEM106C DNAJC2 RCN2 GNG11 PNRC1 SLC23A2 CRYAB SAMD11 MTHFD2 CNIH4 ISG15 HSPA5 SACK1D ROMO1 RPS4X PSMB7 YBX1 IL32 H1-2 CENPA GASK1B JUN PCLAF RHOA DNMT1 HMGB2 SLC3A2 DKK1 PSMB9 ATAD2 FOSL2 RPS11 RPS15A PA2G4 CLU CBLN1 ARID5B SSBP1 GPAT3 CENPU S100P PIGT NOP58 NUDC OST4 RPL35A TUFM NFE2L2 EDF1 PLPP1 KRT10 TUBA1C VDAC3 CALR SYNPO CCDC85B TCAF1 GTF2I ALCAM EI24 DDR2 RTL8C HLA-DQA1 ITGB8 TUBB PLK1 SLC35F1 TXNIP IFT20 GAS7 LPP EIF1 TMEM47 RPSA STMN1 HNRNPA2B1 RPL41 DNAJC1 COL9A2 ABLIM1 GLRX2 JUND FXYD5 RAB13 LGALS1 TGFB1 NDC80 LRRC75A SRSF3 CDH19 HP1BP3 DYRK2 PPM1G RBM39 SLIRP KIF14 MAP1LC3B FDCSP MGST3 RPS12 PPIC RPL35 RDX JTB TXN CAVIN3 TOMM22 LCTL MIA FZD1 PRICKLE1 TYMS LMNA S100A10 TMSB10 SUMF2 COTL1 ANP32B RPS21 TMED10 IGFBP5 P4HB CLIC4 PFDN5 SOCS2 TOP2A LIF ERRFI1 PFN2 SQSTM1 NME1 ATP1B3 ARLN GCNT1 LEMD1 IFIT3 E2F7 KDELR2 CKAP5 SMIM14 RHOBTB3 SLC20A1 PHLDB1 MIMS2 RPL27 MT-CYB STAT1 SPANXC ATG12 CDKN2C TUBA1A PSMA7 CEBPG NIBAN1 SLITRK6 KMT2C IFI16 B2M ARHGAP29 PRC1 PSMC3 MT-ND2 DHFR RPL19 CCNF HSPG2 RSRP1 S100B NUB1 HNRNPU NBDY SERPINE2 ATP5MC3 EIF3J RPS29 RSRC2 SULF2 PERP GABARAPL1 LAMP1 TMEM14B CCND1 RPL21 TRAM1 PEBP1 UQCRB GAPDH TSPO COL12A1 RPL23 CDC37L1 ABL2 BBLN ENC1 KNL1 EIF2S2 SNAI2 SGK1 COPA PPDPF RPL36 ELL2 TMEM158 MT-CO2 FTH1 SLC1A5 FSTL3 RPLP2 RPS24 PSAP SELENOK TMEM134 MLXIP HSP90AB1 PHLDA1 ANTXR1 MT-CO1 INHBA GSTO1 PHLDA3 COL5A2 SCG5 GLIPR1 ENO1 RNF145 PRDX5 FADS1 AREG PDE4DIP PXK TIMP2 SPRR2D TFAP2C PRAF2 SEC61A1 PMP22 S100A6 ATP2B4 RPL8 H1-5 HNRNPC COL9A3 MITF RPS25 EPRS1 MAD2L1 PDLIM4 PALLD CXCL14 RPS27A RCAN1 MARCKSL1 RPS14 TNFRSF12A EGR1

Column: media-7.xlsx-EC-1-Hugo_Symbol
Genes (75): NFU1 IZUMO4 WDR62 ARHGAP23 VWA3A UTS2 ZC3HC1 DNAI1 ACAA2 MROH7 SMIM7 HERC6 ARHGEF10 PDE4D KDM2B MINK1 AZGP1 MPND PDS5A LCMT1 OLFML2A IL4I1 PRR14L ANK3 PLCG2 OSCAR PSMD4 MET SPDYE17 NKAPD1 USP39 STAT2 KDM5C PATJ NUP42 ATPAF1 COL24A1 NOVA1 MACF1 GIP FMC1-LUC7L2 FNDC3B CDON PRPF8 CUX2 HS1BP3 SREBF2 ALG13 ISL2 ITGAM CXCL1 SVIL PCTP WAPL SHROOM3 JARID2 ZNF596 POLR1B ERMP1 ING5 TSPAN10 GRIN2A MARCHF4 LAMA5 ZFR2 TAFA5 ADAMTS9 SIX2 DGKK CD99L2 NEK5 FLG MUC12 USP35 TRAPPC3

Column: media-7.xlsx-EC-1-HGNC_HGNC_ID; media-7.xlsx-EC-1-HGNC_Ensembl_ID_supplied_by_Ensembl
Genes (72): PATJ JARID2 PDS5A NKAPD1 ADAMTS9 PRPF8 TSPAN10 OLFML2A MACF1 ACAA2 MUC12 WAPL ATPAF1 OSCAR ZFR2 CUX2 SPDYE17 USP39 ALG13 ARHGAP23 ZNG1C PCTP SMIM7 MET MPND NOVA1 GRIN2A DNAI1 PRR14L NEK5 LCMT1 SIX2 SREBF2 LAMA5 STAT2 HERC6 ZC3HC1 FNDC3B ARHGEF10 ITGAM GIP MROH7 PLCG2 POLR1B PDE4D NFU1 IZUMO4 ZNF596 HS1BP3 SVIL ING5 VWA3A IL4I1 UTS2 AZGP1 TRAPPC3 CD99L2 KDM5C CXCL1 ISL2 USP35 DGKK KDM2B CDON SHROOM3 PSMD4 ERMP1 FLG MINK1 ANK3 WDR62 COL24A1

Column: media-7.xlsx-EC-1-HGNC_Previous_Symbols
Genes (16): NKAPD1 MUC12 KDM2B GRIN2A SMIM7 PRPF8 NFU1 IZUMO4 PATJ CUX2 PRR14L ZFR2 ERMP1 JARID2 CD99L2 PDE4D

Column: media-7.xlsx-EC-1-HGNC_Ensembl_Gene_ID
Genes (68): SIX2 PDE4D USP39 NKAPD1 PCTP SHROOM3 MUC12 CDON NOVA1 PRPF8 ZNF596 OSCAR DGKK HERC6 ARHGEF10 OLFML2A ADAMTS9 CD99L2 DNAI1 GIP ACAA2 AZGP1 SMIM7 IZUMO4 ZFR2 ZNG1C CXCL1 UTS2 ATPAF1 ARHGAP23 SPDYE17 POLR1B PSMD4 KDM2B FLG MPND COL24A1 CUX2 ALG13 NFU1 MACF1 SREBF2 MINK1 GRIN2A PATJ HS1BP3 TSPAN10 ZC3HC1 PDS5A MET ISL2 TRAPPC3 WAPL MROH7 PRR14L ANK3 FNDC3B NEK5 JARID2 VWA3A WDR62 ING5 LCMT1 LAMA5 KDM5C ERMP1 IL4I1 SVIL

Column: media-7.xlsx-EC-2-Hugo_Symbol
Genes (113): MUC12 HS1BP3 IPO5 DCN HAUS4 ANXA6 RORB TIMM44 BEND2 MARVELD3 GARRE1 RABL2B FAM153A DDR2 CFAP276 KRT83 SCIN TBC1D7 DOCK6 SPAG17 TRMT44 COL23A1 CCT7 GFAP NKAIN1 IGSF22 LIG1 CES3 MYO7B UROD PKM DNAH8 MYL4 NBPF26 PDXK TMEM26 ARFGAP1 AQR TNPO1 KIF1A CARS2 TTC3 ATP11C CHLSN BRWD3 NAT10 SLC44A5 ECHDC1 ME3 TMEM116 CD55 RNF187 SLC61A1 FOXA1 ASGR1 NLK TMPRSS3 HLA-B CCDC62 CDON PLAUR ST6GALNAC5 SLC2A14 EIF4G2 NPHP3 KCNC2 CACHD1 MUC20 RNF38 NBAS BTNL8 HUWE1 DOCK7 PRSS3 CR1L FXYD7 NOMO1 ARHGEF10 COL9A3 LAMC2 SKOR1 LONRF1 CNOT10 EPRS1 SUMF2 SBNO2 PDIA3 KCNU1 RFX2 IFT88 PAPPA SH2D3C ZMAT4 ELAC1 PIGV UTP6 CD6 PRPF40B CDC6 LGALS3 GTF2F1 LSM14B INSR RGPD3 CACNA1B NOP53 MLYCD PDE4DIP PRTG ZDHHC20 ING1 GPATCH1 USP48

Column: media-7.xlsx-EC-2-HGNC_HGNC_ID
Genes (112): PAPPA FXYD7 LGALS3 PRPF40B DOCK6 KCNU1 DNAH8 PDE4DIP RORB ST6GALNAC5 CCT7 CES3 ANXA6 NOP53 SPAG17 GPATCH1 CFAP276 NAT10 MLYCD SKOR1 PLAUR TTC3 SCIN CARS2 BRWD3 ECHDC1 HLA-B MYL4 NOMO1 CD55 KRT83 BTNL8 NPHP3 ARHGEF10 KIF1A LIG1 CACNA1B TBC1D7 FAM153A NLK CNOT10 DDR2 RNF38 RGPD3 TMEM26 CD6 TNPO1 CACHD1 DOCK7 INSR COL23A1 SLC2A14 GARRE1 DCN TMPRSS3 ZMAT4 IPO5 CCDC62 MYO7B TRMT44 GFAP BEND2 ING1 RFX2 ARFGAP1 MARVELD3 ME3 USP48 NBPF26 FOXA1 SH2D3C AQR RNF187 TMEM116 HAUS4 SLC61A1 LAMC2 CHLSN PDXK EIF4G2 PRSS3 GTF2F1 ELAC1 CR1L IGSF22 PIGV SBNO2 COL9A3 HS1BP3 CDON SUMF2 TIMM44 UROD NKAIN1 MUC20 KCNC2 ASGR1 UTP6 ZDHHC20 RABL2B NBAS ATP11C CDC6 HUWE1 MUC12 LSM14B PKM PDIA3 PRTG IFT88 SLC44A5 LONRF1

Column: media-7.xlsx-EC-2-HGNC_Previous_Symbols
Genes (27): PRSS3 LGALS2 NKAIN1 ST6GALNAC5 PDE4DIP CDC6 UTP6 IFT88 ARFGAP1 HAUS4 GPATCH1 USP31 PDIA3 FOXA1 SLC2A14 MUC12 BEND2 NOP53 CACNA1B KRT83 SBNO2 CD55 SKOR1 TNPO1 ANXA6 PKM MARVELD3

Column: media-7.xlsx-EC-2-HGNC_Ensembl_Gene_ID
Genes (110): CARS2 LSM14B LONRF1 ECHDC1 CFAP276 CD55 CACNA1B ARFGAP1 USP48 SLC61A1 ING1 CACHD1 HLA-B ME3 SLC44A5 NOMO1 PDIA3 DCN SH2D3C NPHP3 NBAS RFX2 IGSF22 IPO5 FOXA1 NBPF26 CR1L CDC6 BTNL8 RGPD3 TMEM116 ANXA6 IFT88 BEND2 ZMAT4 SUMF2 PRTG PDXK RNF38 RORB TNPO1 TTC3 KIF1A DDR2 DOCK6 LAMC2 PLAUR GARRE1 MUC20 HS1BP3 GTF2F1 KCNU1 KRT83 INSR CD6 SKOR1 COL9A3 MARVELD3 CCDC62 NKAIN1 PDE4DIP PRPF40B DNAH8 GPATCH1 DOCK7 ASGR1 SPAG17 LIG1 CES3 FAM153A ARHGEF10 ELAC1 NAT10 SLC2A14 BRWD3 PAPPA CCT7 TMPRSS3 NLK UROD NOP53 PRSS3 MUC12 PKM COL23A1 HUWE1 ZDHHC20 TIMM44 TRMT44 RABL2B LGALS3 CHLSN HAUS4 RNF187 ST6GALNAC5 KCNC2 ATP11C CDON AQR PIGV CNOT10 FXYD7 SCIN EIF4G2 MYO7B MYL4 MLYCD GFAP TMEM26 UTP6

Column: media-7.xlsx-EC-2-HGNC_Ensembl_ID_supplied_by_Ensembl
Genes (111): TMPRSS3 ME3 FOXA1 ECHDC1 HLA-B INSR CACHD1 TNPO1 MARVELD3 MUC12 SLC61A1 PAPPA TMEM26 ING1 LIG1 DOCK7 MYO7B HUWE1 SBNO2 HS1BP3 CARS2 CDON NAT10 RNF38 SKOR1 PDXK DOCK6 TIMM44 BEND2 NLK PKM EIF4G2 ARHGEF10 ST6GALNAC5 PLAUR NKAIN1 LGALS3 MYL4 COL23A1 MUC20 ASGR1 CCT7 BTNL8 RORB TMEM116 LSM14B RFX2 CFAP276 MLYCD CHLSN SUMF2 SPAG17 SCIN CNOT10 BRWD3 CD6 KCNU1 FAM153A KCNC2 ZDHHC20 PRTG DDR2 ELAC1 ARFGAP1 SLC44A5 RABL2B RNF187 UTP6 IPO5 TRMT44 LONRF1 KIF1A ANXA6 NOP53 ATP11C CDC6 LAMC2 GFAP IFT88 PRSS3 KRT83 USP48 GARRE1 FXYD7 PRPF40B CCDC62 RGPD3 HAUS4 CR1L IGSF22 GPATCH1 CES3 ZMAT4 CACNA1B SH2D3C NBPF26 PIGV NOMO1 COL9A3 SLC2A14 AQR GTF2F1 CD55 DCN TTC3 DNAH8 NPHP3 NBAS PDIA3 PDE4DIP UROD

Column: media-7.xlsx-EC-3-Hugo_Symbol; media-7.xlsx-EC-3-HGNC_HGNC_ID
Genes (112): GANC KRABD2 MARF1 TBC1D9 PKN3 POTEG BAP1 SFXN3 NEK3 PABPC3 CEP72 CPNE9 ATP6V0A2 IQGAP2 CLCN4 GOLGA8R LAMA3 PLOD2 ARHGEF3 FOSL2 ARL15 GPAT3 CCDC141 CHIT1 PVR UTF1 AFG2B LGALS12 CCNI CACNA1B MUC3A NOS2 MAP4K5 CROCC HAUS4 SLC25A36 FKBP10 BMPER KRT86 RMI2 PIK3CB ZNF354A MED29 EIF3M ACSBG1 SLC23A3 PTPRC CPD RCN1 ADAM8 SERPINE2 HOOK3 RARB UNC80 ZNF704 EIF2S2 POLR3B TBC1D7 GPR83 OTOGL CHD5 KIF1A EMB HIGD1B DHPS ZNF814 TXNRD2 PMEL MBOAT1 CRLF3 RAB19 TTC38 PCMTD1 RLIG1 ITGAM EML1 SPATC1 CFAP221 ST13 KCNMB4 SLC15A4 SPEF2 COL9A1 RAB3D FURIN CELSR3 ELMO1 PTDSS1 ANO8 SOX2 DNA2 APOBEC2 IFRD1 ABCG8 CPM RASAL2 LAMC3 MIDN CRIP2 CATIP STT3A CEP57 EPB41L4B PLEKHA8 HORMAD1 RING1 MIER1 TM9SF2 MICALL1 CELF2 HECTD4 KREMEN1

Column: media-7.xlsx-EC-3-HGNC_Previous_Symbols
Genes (30): STT3A CATIP DNA2 LAMA3 OTOGL PVR RCN1 KREMEN1 MED29 UNC80 HAUS4 PTPRC MBOAT1 KRT86 GPR83 PABPC3 ZNF354A PIK3CB EIF3M NOS2 RAB3D MARF1 CELSR3 HECTD4 CELF2 ARL15 CACNA1B POTEG EML1 RMI2

Column: media-7.xlsx-EC-3-HGNC_Ensembl_Gene_ID
Genes (107): EPB41L4B RCN1 PVR EMB ACSBG1 ZNF814 ZNF704 TXNRD2 KRABD2 PCMTD1 HAUS4 CFAP221 CHIT1 MUC3A CATIP APOBEC2 CLCN4 SPEF2 RMI2 CELF2 LAMA3 LGALS12 CCNI CEP57 COL9A1 AFG2B UNC80 PLOD2 RASAL2 MARF1 LAMC3 CROCC EML1 ARHGEF3 CCDC141 ABCG8 POTEG PTDSS1 FKBP10 CRIP2 RAB19 RLIG1 ST13 OTOGL STT3A PMEL TM9SF2 NOS2 SOX2 FOSL2 SLC25A36 GOLGA8R ZNF354A HORMAD1 IQGAP2 BAP1 ELMO1 ANO8 DNA2 GANC SERPINE2 FURIN ARL15 ADAM8 KREMEN1 CPD GPR83 MBOAT1 DHPS RING1 RARB ATP6V0A2 MIDN MAP4K5 HECTD4 IFRD1 CEP72 MICALL1 POLR3B BMPER RAB3D CPNE9 SFXN3 GPAT3 EIF2S2 SLC15A4 CELSR3 EIF3M CRLF3 UTF1 CPM MIER1 PIK3CB PLEKHA8 HOOK3 TTC38 TBC1D9 KCNMB4 PABPC3 NEK3 KIF1A SPATC1 SLC23A3 PKN3 CACNA1B CHD5 PTPRC

Column: media-7.xlsx-EC-3-HGNC_Ensembl_ID_supplied_by_Ensembl
Genes (111): NEK3 CFAP221 CCNI SOX2 FKBP10 DNA2 HECTD4 MUC3A KCNMB4 KREMEN1 ITGAM SLC15A4 SFXN3 LGALS12 SPATC1 ANO8 CRLF3 ATP6V0A2 IFRD1 RARB CHD5 PTPRC ADAM8 GANC ZNF704 CROCC TXNRD2 RASAL2 RLIG1 SERPINE2 CEP57 TM9SF2 ZNF814 ST13 PLOD2 LAMA3 PTDSS1 PIK3CB EML1 PKN3 RING1 GPAT3 EMB MARF1 CCDC141 SPEF2 CRIP2 MIDN CELF2 ELMO1 EIF2S2 PMEL BMPER BAP1 TTC38 GPR83 NOS2 MICALL1 UTF1 HOOK3 KRABD2 RAB3D AFG2B COL9A1 CATIP GOLGA8R FOSL2 PABPC3 CPD EPB41L4B HORMAD1 MED29 TBC1D9 ARL15 CELSR3 CHIT1 HAUS4 ABCG8 POTEG ZNF354A MIER1 KRT86 RMI2 ACSBG1 EIF3M CPM RAB19 MAP4K5 FURIN SLC25A36 POLR3B ARHGEF3 MBOAT1 CACNA1B IQGAP2 APOBEC2 DHPS PVR PCMTD1 HIGD1B LAMC3 CPNE9 CEP72 OTOGL SLC23A3 PLEKHA8 STT3A KIF1A RCN1 UNC80 CLCN4

Column: media-7.xlsx-EC-4-Hugo_Symbol
Genes (84): USP6NL EPS15L1 THEM5 DNER ARHGAP23 LRP10 FLG OSGIN2 ABCG8 EDEM3 CYP4F8 HMBS CEL CHD4 MUC12 NUP205 TRIM23 ARSD CD99L2 RUNX1 ZNG1A ZKSCAN5 MTSS2 CNOT2 ADGRL3 PLOD1 ARHGEF7 NUP214 DGKK SYAP1 APAF1 SMPD4 MLXIP CAPN5 CFAP46 ZNF341 RAP1B TSBP1 CCDC88C AHCYL2 PHACTR2 MEIOSIN STXBP1 ATP8A1 PPP2R2A SH3PXD2A ADAMTS18 MYCBP2 OTOGL KMT2C NAPG ZNF425 TMEM203 FGD6 ARFGAP1 CUX1 POLB RAB3IL1 CDX2 KANSL2 PRR23A LZTFL1 GRM4 PGAP6 C1orf54 SNX9 MTR NAV2 AFF3 WDR13 UBE2D3 PRAMEF18 SNX1 SCUBE3 LIN28B UBAP2L PREP TAFA5 HELZ2 TDRD3 MNX1 RLN3 CHMP2A PTPRN2

Column: media-7.xlsx-EC-4-HGNC_HGNC_ID; media-7.xlsx-EC-4-HGNC_Ensembl_ID_supplied_by_Ensembl
Genes (80): STXBP1 ZNF425 PLOD1 SH3PXD2A NUP214 TDRD3 ARHGEF7 PPP2R2A ZNG1A ADGRL3 WDR13 NAPG AFF3 CNOT2 NUP205 SNX1 NAV2 MNX1 CYP4F8 ABCG8 ARHGAP23 HELZ2 KMT2C CHD4 CHMP2A FLG DNER PRAMEF18 SMPD4 PHACTR2 GRM4 CFAP46 FGD6 MLXIP THEM5 MEIOSIN RAP1B OTOGL CDX2 C1orf54 ATP8A1 UBAP2L MTR MUC12 PREP APAF1 RLN3 CUX1 LRP10 ARSD CD99L2 AHCYL2 OSGIN2 SYAP1 LIN28B HMBS MYCBP2 CEL KANSL2 ARFGAP1 EDEM3 UBE2D3 CCDC88C SCUBE3 ZKSCAN5 PRR23A ADAMTS18 CAPN5 ZNF341 RAB3IL1 SNX9 TRIM23 TMEM203 USP6NL PTPRN2 DGKK EPS15L1 POLB LZTFL1 RUNX1

Column: media-7.xlsx-EC-4-HGNC_Previous_Symbols
Genes (24): AFF3 SCUBE3 CCDC88C EDEM3 CDX2 PHACTR2 CD99L2 KMT2C MNX1 KANSL2 OSGIN2 OTOGL ADGRL3 CAPN5 ZKSCAN5 USP6NL TRIM23 SH3PXD2A ARFGAP1 CNOT2 CUX1 MUC12 ADAMTS18 NUP205

Column: media-7.xlsx-EC-4-HGNC_Ensembl_Gene_ID
Genes (75): OSGIN2 TDRD3 KMT2C ARSD CFAP46 AFF3 ZKSCAN5 PHACTR2 LRP10 ZNG1A CUX1 CD99L2 WDR13 DNER POLB RAB3IL1 RUNX1 UBE2D3 ZNF341 ATP8A1 SYAP1 ADGRL3 CYP4F8 C1orf54 MYCBP2 ZNF425 USP6NL SMPD4 PPP2R2A MTR LZTFL1 MNX1 SNX1 PRAMEF18 ARFGAP1 HELZ2 CAPN5 THEM5 OTOGL CHD4 ADAMTS18 EDEM3 HMBS ABCG8 NUP205 RAP1B NUP214 MUC12 CEL NAV2 STXBP1 NAPG GRM4 ARHGAP23 FGD6 FLG AHCYL2 SNX9 ARHGEF7 CDX2 UBAP2L LIN28B APAF1 KANSL2 PLOD1 TMEM203 MEIOSIN DGKK CHMP2A EPS15L1 SH3PXD2A TRIM23 CCDC88C PREP PTPRN2

Column: media-7.xlsx-EC-5-Hugo_Symbol
Genes (69): SPRYD4 ARHGEF7 KIF17 IFT140 COL1A2 MGAM2 EPRS1 ZNF641 TOM1L1 B4GALNT3 NEK5 GPHN SRRM1 KCNA1 CFAP45 NOS1 GNA13 SPG7 TGIF1 OTOF PHYH SLC8A3 USP14 GYG1 POC1B ARFIP2 POC1B-GALNT4 MORC3 LOXHD1 AKT2 RLIG1 ZMIZ2 SPDYE6 NEB SNX13 DOK2 RPS6KA5 PSMA4 IL6R FOXD1 ASB10 EOLA1 SAFB2 ADGRG2 LGALS12 NBPF26 ZNF182 HECTD4 GATAD2A NLRC3 MAPT GRIK3 GSDMB MAP4K2 PRAMEF13 MSS51 MTCL2 NDST2 PHF21A TINAGL1 SPEF2 SLC67A2 TUBB8B MYPOP NUP98 ATP2A3 ARSD CSAD MYO1E

Column: media-7.xlsx-EC-5-HGNC_HGNC_ID; media-7.xlsx-EC-5-HGNC_Ensembl_ID_supplied_by_Ensembl
Genes (66): GYG1 MAP4K2 TINAGL1 MSS51 SPG7 GRIK3 IFT140 ARHGEF7 RLIG1 SPEF2 GNA13 PHF21A GSDMB POC1B-GALNT4 ZNF182 PSMA4 PHYH SPDYE6 GATAD2A ARSD NLRC3 NDST2 SLC8A3 USP14 AKT2 LGALS12 CSAD MGAM2 POC1B MORC3 MYO1E NEB MYPOP MAPT OTOF ARFIP2 NEK5 ADGRG2 KIF17 TOM1L1 SNX13 HECTD4 IL6R SPRYD4 GPHN NUP98 NBPF26 SAFB2 CFAP45 B4GALNT3 SRRM1 FOXD1 COL1A2 ATP2A3 RPS6KA5 DOK2 NOS1 TGIF1 SLC67A2 KCNA1 ZNF641 LOXHD1 MTCL2 ZMIZ2 PRAMEF13 ASB10

Column: media-7.xlsx-EC-5-HGNC_Previous_Symbols
Genes (18): ASB10 POC1B ZNF182 IFT140 CFAP45 GSDMB MAP4K2 LOXHD1 MSS51 GYG1 HECTD4 SPG7 OTOF MORC3 ADGRG2 FOXD1 KCNA1 TINAGL1

Column: media-7.xlsx-EC-5-HGNC_Ensembl_Gene_ID
Genes (63): CFAP45 LOXHD1 PHYH KCNA1 CSAD SRRM1 RLIG1 SPRYD4 NUP98 PSMA4 MGAM2 GPHN NLRC3 ZMIZ2 MAP4K2 ADGRG2 RPS6KA5 NBPF26 NEK5 SLC67A2 IFT140 NDST2 POC1B ARHGEF7 ARFIP2 GNA13 MORC3 GYG1 SPG7 GSDMB IL6R ZNF641 ARSD MTCL2 ASB10 TINAGL1 POC1B-GALNT4 SNX13 LGALS12 ATP2A3 SLC8A3 MSS51 TGIF1 PHF21A GATAD2A HECTD4 KIF17 DOK2 MYPOP NEB OTOF PRAMEF13 SPDYE6 COL1A2 FOXD1 SPEF2 MYO1E NOS1 AKT2 MAPT GRIK3 ZNF182 B4GALNT3
